Gene lists read by software from the paper's tables and supplementary files (Rummagene). Names were converted to human gene symbols, whatever the organism studied; row order is not kept.

Genes (30): NR1I2 HHAT MLF1 TRRAP COL16A1 HCN1 TMC6 SMARCB1 ZMYM3 KAT6A SCN11A GATA4 NRF1 SPATA17 ASH2L P3H1 ASIC2 SRFBP1 CACNA1B TRPM2 PAX4 EMSY COL27A1 FOXH1 NR6A1 PHTF1 ELK4 CYBB ZMYM4 CACNA1F
Column: gks1347.nxml--Proposed_function_of_dATI-dependent_proteins
Caption: dATI proteins are highly varied, they can be grouped into a number of categories (**Table 1**)  Functional categories of candidate dATI genesTranslationRPL4FTSJ3DUS4LEIF2S1RPS15BMS1Calcium sensingMCTP1IQCF5TransportersCNNM2ABCC6ABCC4

Genes (19): CLINT1 SRRM2 SFI1 PABPC5 CYP26A1 DOP1A RBM25 ASPM NUP155 YIPF3 PNPLA6 YTHDC2 POP1 CLASP2 DHX15 TMEM259 ERI3 NFKBIL1 CCDC157
Column: gks1347.nxml--Unnamed_1

Genes (17): CPT1C ZRANB3 PISD TRIM32 DECR2 ERCC6L2 CPT1B IDH1 FBXL12 COMMD10 ZNF335 TEP1 PLCB4 RNF111 ZYG11B PIF1 FBXO38
Column: gks1347.nxml--Unnamed_2

Genes (26): IQSEC2 MTSS1 ARHGAP32 DTX4 SRCIN1 ARAP1 GPATCH2L MYO15A MYO10 ROS1 C1QTNF3 ANK3 IQSEC1 DSP CHRM1 ICA1 NOX3 CHRM5 PKP4 STARD13 NOX4 ANK2 GPR162 FARP2 FHIP2A MTSS2
Column: gks1347.nxml--Unnamed_3

Genes (24): FASTKD4 CDK12 AGBL1 PRKCE TNIK CTSF RABL6 DSTYK MMP25 MMP28 RASAL3 DGKD WNK4 WNK2 PSMD1 TMPRSS11F WNK1 RHBDL3 MINK1 DAPK1 PRPSAP2 MLKL USP49 MAP4K4
Column: gks1347.nxml--Unnamed_4

Genes (11): ABCC6 RPL4 MCTP1 FTSJ3 IQCF5 EIF2S1 CNNM2 BMS1 DUS4L RPS15 ABCC4
Column: gks1347.nxml--Unnamed_5

Paper: PMC3575844
